Paper: PMC7609818
Gene lists read by software from the paper's tables and supplementary files (Rummagene). Names were converted to human gene symbols, whatever the organism studied; row order is not kept.

Column: fphys-11-571220.nxml--Variable
Caption: marathon correlated positively, and those of TIMP-1 correlated negatively, with baseline serum iron levels (**Table 4**)  Simple correlation coefficient (r) of the baseline iron and ferritin levels with the change in biochemical marker levels after 10 day of IPC training or SHAM intervention, and marathon†IL-6IL-10IL-15OSMLIFFSTL-1TIMP-1ResistinLeptin
Genes (6): IL10, LIF, IL15, IL6, OSM, TIMP1
